Paper: PMC10067433
Gene lists read by software from the paper's tables and supplementary files (Rummagene). Names were converted to human gene symbols, whatever the organism studied; row order is not kept.

Column: CAS-114-1337-s001.docx-0-Target_gene
Caption: opposite results in the BIM5078 group compared with the ctrl− cells (Figure 1C; Table **S1**)  Appendix S1  Click here for additional data file
Genes (28): ALB, SNAI2, HNF4A, HK2, TWIST1, SLC2A2, PPARG, LDHA, PCK1, PROM1, CYP7A1, APOB, SLC2A1, THY1, AFP, MMP14, VIM, APOA1, CD24, G6PC1, GAPDH, GCK, CDH1, CDH2, SNAI1, SOAT2, SOAT1, HPRT1
